Paper: PMC11806536
Gene lists read by software from the paper's tables and supplementary files (Rummagene). Names were converted to human gene symbols, whatever the organism studied; row order is not kept.

Column: 12876_2025_3605_MOESM3_ESM.pdf-0-标号_1
Genes (18): FAU, HTR1E, PSMD1, RPS13, RPS15, RPS16, RPS17, RPS18, RPS19, RPS20, RPS21, RPS23, RPS24, RPS26, RPS27, RPS28, RPS29, RPS5
